Paper: PMC13571584
Source: Rummagene, which extracts columns of genes from supplementary tables. Genes are given as human symbols even where the study used another organism, and not in the table's order.

Column: v1.xml-Table-Genesa
Genes (13): NNMT, FDXR, SERPINA3, PLA2G2A, PDK4, PLTP, ANGPTL4, MYBPH, RUNX1, FABP3, NPR3, ADAM12, CHI3L1

Column: mmc3.docx-0-Gene
Genes (78): PLA2G2A, PPBP, SLPI, PLEKHN1, FOS, IGFN1, ATP13A5, CD68, RPS4Y1, CHRNA1, PLTP, USP9Y, COQ10A, FST, EFCAB7, F13A1, HBA1, ANKRD1, NGFR, S100A8, CDKN1A, ERBB3, PF4, SFRP2, HBB, KCNE5, GDNF, SIM2, EGR2, CP, UTY, FDXR, GADD45A, CHI3L1, PDK4, ADAM12, CKMT2, KDM5D, SERPINA3, FASN, FOSB, C4A, EGR1, SPON1, SAA1, FAM151A, PITX1, NPR3, RIN1, C7, PVALB, PRUNE2, SAA2, FABP3, BBC3, BDH1, HP, CCN1, PTPRF, VMO1, PNPLA3, HBA2, CPXM1, SRPX, NNMT, PRG4, CYP1A1, EIF1AY, FCGBP, ANGPTL4, CHI3L2, SCN5A, RUNX1, MYBPH, COL19A1, CRYM, PCOLCE2, ARHGAP36
